Paper: PMC11665459
Gene lists read by software from the paper's tables and supplementary files (Rummagene). Names were converted to human gene symbols, whatever the organism studied; row order is not kept.

Column: main.nxml-Table_1-Unnamed_0
Genes (16): FAU RPS13 RPS15 RPS17 RPS18 RPS19 RPS20 RPS21 RPS23 RPS24 RPS25 RPS26 RPS27 RPS28 RPS29 RPS5

Column: mmc1.docx-0-Unnamed_1; mmc1.docx-1-Samples; mmc1.docx-2-Samples
Genes (18): FAU PSMD1 RPS13 RPS15 RPS16 RPS17 RPS18 RPS19 RPS20 RPS21 RPS23 RPS24 RPS25 RPS26 RPS27 RPS28 RPS29 RPS5
